Paper: PMC3297430
Source: Rummagene, which extracts columns of genes from supplementary tables. Genes are given as human symbols even where the study used another organism, and not in the table's order.

Column: v1.xml-Table_1-Gene
Genes (19): ABCD2 ACTB ALDOA ANXA2 DECR1 ETFB HDGF HSD17B10 LDHB MTCH2 NPM1 PGK1 PHB1 PHB2 PRDX6 RTN3 SFXN1 SPAG1 VDAC2
